Paper: PMC11588481
Source: Rummagene, which extracts columns of genes from supplementary tables. Genes are given as human symbols even where the study used another organism, and not in the table's order.

Column: fendo-15-1452219.nxml-Table_2-Gene_marker
Genes (44): AHR, ARG1, BCL6, CCL2, CCR10, CCR3, CCR5, CCR8, CD14, CD19, CD38, CD68, CD7, CD79A, CD79B, CD80, CD86, CD8A, CD8B, CTLA4, CXCR5, FCGR3A, FCGR3B, FOXP3, GATA3, HLA-G, ICOS, IL12RB2, IL17A, IRF4, IRF5, KIR3DL1, LAG3, MPO, MRC1, MS4A4A, OCA2, STAT1, STAT3, STAT4, STAT5A, STAT6, TGFBR2, XCL1
